Paper: PMC12310912
Source: Rummagene, which extracts columns of genes from supplementary tables. Genes are given as human symbols even where the study used another organism, and not in the table's order.

Column: mmc1.pdf-1-Unnamed_1
Genes (5): TNF, IL2, CD4, CD40LG, CD8A
